Paper: PMC7041276
Gene lists read by software from the paper's tables and supplementary files (Rummagene). Names were converted to human gene symbols, whatever the organism studied; row order is not kept.

Column: 12943_2020_1155_MOESM8_ESM.docx-0-Antibody
Caption: Additional file 8. Extended experimental procedures
Genes (11): AGO2, TP73, AGO1, NSUN2, DNMT1, AGO4, TRDMT1, DICER1, DNMT3B, DNMT3A, AGO3
